Paper: PMC6085534
Source: Rummagene, which extracts columns of genes from supplementary tables. Genes are given as human symbols even where the study used another organism, and not in the table's order.

Column: main.nxml--Gene_name
Caption: proteins.4 This generated a list of 20 proteins of interest (highlighted in bold in **Supplementary Table 1**)  List of SGBS Secretome Proteins With Significantly Altered Signal Intensity in Response to IronSCUBE3RPL27XPNPEP3THBS1CCDC80SRPXADAMTS1GBF1POSTNHSP90AB1IGFBP5PCOLCEECHDC1PSMA3TRAP1ANXA1PDIA3SEMA3CPTRFSTOML3PCOLCE2LIPEFHL1APOHCOL4A1EZRACAA2EEF1A1RTN4PNPLA6HTRA1SOD3HADHCOL12A1ANXA2MSNPPIBECM2OLFML3ACLYLAMA4HSP90B1CHRDL1APOESEMA3GFN1NID1MFGE8ADIPOQCSPXDNLAMB1SPOCK1MANBAASAH1FTH1AKAP12KRT87PPTPRDPTPRF
Genes (59): ACAA2, ACLY, ADAMTS1, ADIPOQ, AKAP12, ANXA1, ANXA2, APOE, APOH, ASAH1, CAVIN1, CCDC80, CHRDL1, COL12A1, COL4A1, CS, ECHDC1, ECM2, EEF1A1, EZR, FHL1, FN1, FTH1, GBF1, HADH, HSP90AB1, HSP90B1, HTRA1, IGFBP5, LAMA4, LAMB1, LIPE, MANBA, MFGE8, MSN, NID1, OLFML3, PCOLCE, PCOLCE2, PDIA3, PNPLA6, POSTN, PPIB, PSMA3, PTPRD, PTPRF, PXDN, RPL27, RTN4, SCUBE3, SEMA3C, SEMA3G, SOD3, SPOCK1, SRPX, STOML3, THBS1, TRAP1, XPNPEP3
